Gene lists read by software from the paper's tables and supplementary files (Rummagene). Names were converted to human gene symbols, whatever the organism studied; row order is not kept.

Genes (6): SLC44A1, SLC44A2, SLC44A3, SLC44A4, SLC44A5, SLC5A7
Column: nutrients-11-02265.nxml--Protein_Name
Caption: sodium dependence, sensitivity to the choline uptake inhibitor hemicholinium-3 (HC-3), and transport substrate [6] (**Table 1**)  Properties of choline transportersCHT1CTL1CTL2CTL3CTL4CTL5OCT1OCT2

Paper: PMC6835570
